Paper: PMC7592052
Gene lists read by software from the paper's tables and supplementary files (Rummagene). Names were converted to human gene symbols, whatever the organism studied; row order is not kept.

Column: 41598_2020_Article_75495.nxml--Tissue; 41598_2020_Article_75495.nxml--Analysis_type
Caption: According to BestKeeper intragroup analysis (Table **5**)  BestKeeper analysis was presentedIntragroupTBPSYMPKPYCR1ACTBHPRT1B2MGUSBPTCIntergroupSYMPKaACTBaHPRT1a
Genes (7): ACTB B2M GUSB HPRT1 PYCR1 SYMPK TBP
